Gene lists read by software from the paper's tables and supplementary files (Rummagene). Names were converted to human gene symbols, whatever the organism studied; row order is not kept.

Genes (9): CHD1L, MVP, VN1R1, CYP4F22, METTL3, IGFBP2, FOXN3, SPDYE3, NDRG2
Column: 10238_2025_Article_1644.nxml-Table_3-ID

Genes (74): KLHL23, NDST2, FOXN3, TMEM219, SNRNP200, NPIPA2, IFT81, MCRS1, IGFBP2, ZDHHC5, LARP6, BOLA2, CHD1L, CHST10, PNOC, KCNE2, FXYD2, MSH5, FUS, ID1, PCSK2, HOXC10, TMA7, PTK7, LIN54, SAE1, LILRB2, CDC5L, SPDYE3, PRPF6, MVP, NFE2, ST3GAL6, MAPK8IP2, B3GALT1, CORO1A, VN1R1, RERG, PPP1R15B, TLCD3B, ZBED8L, PRXL2A, HDC, PPP4C, SFTPC, NEDD1, PFKM, TBX6, NARS2, ZNF518A, ZNF728, METTL3, ANKRD23, ST7L, ZNF891, MICOS10, KIF3A, UQCRFS1, PPP2R5D, BDKRB1, CAPZA1, CETP, CAMK2G, NDRG2, CNST, ODAPH, LMO2, ADCK1, PHOSPHO2-KLHL23, AP4M1, CYP4F22, SPAST, MORN1, KAT8
Column: 10238_2025_1644_MOESM3_ESM.xlsx-sTable_10-sTable_10

Paper: PMC11993444
